Paper: PMC8738936
Source: Rummagene, which extracts columns of genes from supplementary tables. Genes are given as human symbols even where the study used another organism, and not in the table's order.

Column: ab-21-0092.nxml--Gene_ID
Genes (7): VWA8, NEK10, CFAP276, RBM47, ZFR, MYOF, ERLEC1
